Paper: PMC11445272
Source: Rummagene, which extracts columns of genes from supplementary tables. Genes are given as human symbols even where the study used another organism, and not in the table's order.

Column: 41538_2024_313_MOESM1_ESM.docx-0-Gene
Genes (10): ACTB, HPRT1, MYF5, MYF6, MYOD1, MYOG, PAX3, SDHA, TBP, YWHAZ
